Source: Rummagene, which extracts columns of genes from supplementary tables. Genes are given as human symbols even where the study used another organism, and not in the table's order.

Genes (479): PSMB1, CD79A, NF1, PIK3CA, TCERG1, NCF1, HSPA1B, SPRR1A, ARL14, TMEM201, TPTE2, NRAS, ATP6V1B1, PTPN12, EVC2, PVR, KLC3, JAK1, RIGI, PRKCG, MTF2, HMGB1, MYH11, LGMN, ZNRF3, DYNC1I1, MAPK1, MARCHF1, MAPK8, KLF5, PSD4, FCGRT, DYNC1H1, BRAF, MYO1E, EPHB2, PRKCB, ATP6V0B, TUBA1A, HLA-DQA1, WNT9A, TNKS, TNFRSF4, SIRT1, SERPINB4, DCTN2, KIF5C, CHD4, LRP1, GORASP1, BCL2, OBSCN, FLNA, GSK3B, DUSP16, SFRP5, TTK, PIK3C3, MYO1B, ALK, GSK3A, RAC1, MAMDC4, C5AR1, HLA-DMA, LAMP2, MSH6, PTGS2, SMCP, HLA-DOB, C5, WASF3, ZFP36L2, OR6C75, PSME2, SWAP70, MAP3K1, RBM10, TUBA1C, TUBB4A, TGFBR2, HSP90AA1, STAT1, PLEKHA6, MAGEC2, ZDHHC8, RFX5, DNM2, PSMB8, SUZ12, ASXL1, APC, HSPA5, CDH1, TCIRG1, KCTD20, HLA-A, DNAAF5, PDCD1LG2, LTN1, AP2A2, IL1B, NLRC5, AXIN2, KIF2B, DRD3, PSMB5, CPEB2, SPINK5, WNT5A, CREB1, FCGR3A, MECOM, TUBB3, HSPA8, NOTCH1, PERM1, TUBB6, TLR2, HSPA2, FHOD3, EZH2, CTSS, PAN3, WNT7A, USP5, RNF43, CD58, TNFSF4, CIITA, EGFR, ABCA13, PORCN, HSP90B1, PSMA7, ING1, TUBB1, ANKRD46, LDB3, WNT6, CLTC, FCAR, MAPRE3, ATP6V0A1, GLYR1, PXDNL, AP2S1, ATP6V1G3, HSPA6, TNFSF9, AP2A1, MYBL2, ARHGEF2, HSPA9, TLR9, PACSIN1, DKK1, C6orf136, NCOR2, TAP2, ADCY1, ADD2, PSMB4, WDR86, LGR6, KDM6A, SPMIP4, CTNNB1, MAPK14, LDB2, ATP6V0A2, MAP7, NFYA, SAMM50, PTEN, KLC2, AMER1, USF1, SOAT1, LGR4, TLR4, RSPO3, KLRC1, NCAPD3, SPPL2A, TRAP1, TICAM1, WNT10B, WNT4, RBM12, RFXANK, EDNRB, KCNB2, NPM1, HLA-DRA, ATP6V1F, NCF2, CTSL, MIER3, RB1, MSH3, FBXW7, FCER1G, TMPRSS11A, FAM171B, LAG3, WNT8B, NT5E, TAPBPL, TLR5, RYR1, HSP90AB1, FZD5, TGIF1, CTSV, SCN8A, RHOA, PRKCH, MYO18B, CD40LG, POLD1, MAPK11, VPS13C, CD27, BTRC, STK11, MAPK10, GNAS, TCF7, ATP6V1H, FCGR2A, BAX, ACVR1B, AP2M1, DVL2, IL2, APOE, PSMB2, TLE2, NFKB2, PRKDC, LRTM3, TLR3, CREBBP, OLR1, TLR8, RSPO2, NDUFAF6, AKT1, TDRD1, WNT3A, SFRP4, ATP6V0D1, LGALS3, SYK, B2M, ADAMTS3, ASTE1, FAT1, JAK2, TLR7, PRKCA, IRF9, XYLT2, RPL22, ARID1A, MAP2K7, TLE6, CD4, DVL3, PLEKHM2, CBL, ACTB, HSPA1L, POLR2A, SOX9, RAD17, PIK3CB, FCGR2B, PSMA1, TUBB, DIAPH1, KIF5B, SLC35F5, WNT2B, CTCF, BECN1, CRTC1, CASP5, HLA-DPA1, SLIT3, LY75-CD302, NCR3LG1, MARK2, TUBA1B, DCTN6, PHGR1, KIF5A, AHI1, IL13RA1, AIM2, SPTBN2, CLEC4A, RGS12, AKAP7, PRKCE, FZD1, PAPPA2, RNF128, ATP6V1G1, AXIN1, ABCF2, DCTN1, APC2, ATP6AP1, ASH2L, RANBP9, FZD8, TUBA3E, WNT2, TAPBP, HYDIN, TUBA8, SOST, CLTB, TCF7L2, WNT5B, LIMK1, BCL9, MR1, ITGA2, TMEM97, BCL9L, RUFY1, HLA-G, LRRC7, OCRL, CD79B, TLE4, FAT4, ADAR, HSPA1A, LGR5, IFNGR2, ARL14EP, PRMT5, MAPK13, ARPC1B, CYBB, MSH2, IL1A, MAP1LC3A, LRP6, PSMA6, PSMB7, WNT16, HLA-B, ADORA2A, MTOR, CEACAM1, PRKCD, CEP164, TLE1, ATP6V0A4, FZD2, ZBTB20, ACVR2A, HFE, ELF3, KRAS, BMPR2, PIP5K1A, DKK4, PABPC1L, NDUFC2, WIF1, MBD6, RUFY2, BRCA2, TNFRSF9, RRAS, PSME1, DYNC1I2, ICOS, FCGR1A, PIK3CD, FZD4, SIAH1, SALL1, TGFB1, CLEC7A, HPS1, PYGO2, SIRPA, PSMB3, FZD10, UBR1, KMT2C, CSNK1D, ATP6V0D2, FZD3, KLF3, DGKA, IGLL5, WDR5, SRRT, AP2B1, TLR10, IL2RG, FZD6, FLT3LG, SERPINB3, FZD9, FCGR2C, OSBPL1A, DOCK3, LDB1, PIEZO2, IFNG, RILP, SFRP1, KEAP1, CAPZA3, TCF7L1, MAPK3, ERBB3, MARCKS, KMT2D, ACVR2B, MUC17, ATP6V0E2, CD70, TUBA4A, WNT10A, SMAD2, ATP6V1C1, BRCA1, NEK2, STING1, NKTR, SSH1, SP1, CLEC9A, KTN1, SMO, IRAG1, COL5A1, GDF5, HLA-DQB2, HLA-DQA2, CD276, IFNGR1, DAO, TAP1, RFC3, KLC1, LRP5, ATM, TUBB2B, STK26, CAPZA2, POLE, PRKCI, TLE3, HLA-DOA, SIN3A, HNF1A, RING1, TUBB4B, CCDC102A, WNT9B, TP53, RELB, TUBAL3, DVL1, HNRNPA2B1, NAT10, WNT1, KAT2B
Column: mmc2.xlsx-Supplementary_Table_3-Supplementary_Table_3_Cancer_alterations_in_CRC_drivers_and_immune_genes
Caption: Supplementary Tables

Genes (380): HSPA2, KLK6, PDHA2, PARD3, FLNB, F12, SOX10, APOC1, ALB, TP63, TPSAB1, TNFRSF17, PLA2G2A, TRPC1, EGR1, PRSS2, H2BC5, TH, CSF2RA, LAMC1, XAF1, PPARG, DOCK8, CRIPTO, CXCL11, TNFSF11, CD247, PLA2G4A, ID4, UGT8, ITGB3, MSH2, VAMP1, LTA, BCR, PSEN2, PADI2, ANGPT1, LGR5, MX1, HNF4G, PRSS3, GRM2, HLA-DQA1, VIPR2, KRT20, GJA1, AVP, IL2, GABRP, VAV3, BMP7, MAPK11, CD19, TCF7L2, PIK3CD, EZR, KCNN3, RAC2, HLA-DQA2, NMUR2, ISG15, OAS3, SERPINA1, TAP1, SCN2A, FGFR2, HNF4A, PRKAA2, ADCY2, EFNB2, DUSP1, MYLK4, MYL11, H3C7, EPHB3, PSMB8, CXCL10, IL17RC, POMC, BMPR1B, HOXA7, CYSLTR1, RASD1, HOXA9, CYP2C19, IFNGR1, OAS2, MYC, EREG, KCNQ3, MYL6B, PLCB4, TRABD2A, IL33R, H3C10, VLDLR, ICAM2, UCP2, TCF7L1, SHH, KRT19, HES1, MUC1, HSPA1A, HLA-DRA, ISG20, MYCN, LEFTY2, HLA-C, ESR1, GJC2, ZIC2, HEY2, WNT16, MAP4K2, HLA-DQB2, NFKBIA, KRT5, HTR2A, APBB1IP, H1-3, IRS1, PTGS2, CD79B, SLC45A3, DSP, IL1B, PHKA1, STC2, PRKAG2, ATP1B1, NTSR1, RGS13, EEF1A2, TNFRSF11A, PROS1, KLF4, BCL9, XRCC3, DTX1, PITX2, SERPINE1, KLK10, KRT7, CCL2, RUNX2, MMP7, SNAI2, CXCL6, WNT5B, TUBB4A, TRAF3IP2, DBN1, TPSG1, PDE10A, PDX1, FBP1, ITGA10, KRT17, KCNJ3, H4C11, EPHA7, LPL, STRA6, KDM1A, TAP2, PSMB9, HLA-DRB1, POU5F1, LINGO1, PLA2G6, GRIPAP1, CR2, DKK4, H4C9, FAS, LOX, IRF7, IL1A, CXCL2, APCDD1, ADCY5, CD274, TAPBPL, GABBR1, PBX1, H3C4, RASA1, VCAM1, PAX8, MLH1, CEBPD, MUC5AC, CYP1B1, TFPI, IFI6, EMX2, HAND1, TUBA4A, DLG4, AXIN2, RSAD2, PROCR, GRP, DKK1, GUCY1B1, KLK4, CLDN1, CRH, PLTP, MYLK, PCSK1, PDE9A, RPS6KA2, PLCG2, IL11, PASD1, CCR7, VAV1, C1QC, KIF5A, HLA-DQB1, ADIPOQ, SERPINA5, MYH11, IL11RA, IFNG, CEBPB, IRF4, APOA2, TRIB3, BMP4, MAP3K14, MYOCD, GABRE, CACNB4, ICOS, TUBAL3, PPP1R14A, NQO1, PRKG1, CCND2, HLA-G, GFRA1, PLIN1, SOX8, MS4A1, MX2, BCL2L1, CCL20, NKD1, OPRD1, PTGES, NOX1, CAMK2A, FGFR3, FGF2, ITGA5, CHRNA3, HLA-A, IRF9, IFIT3, MUC13, CFB, VTN, SPINK5, ITGA6, PLA2G2F, RAB34, RSPO2, H2BC21, TMPRSS2, KCNJ5, IHH, C1QB, CFD, IL12RB1, GABRD, RET, CHRM3, FABP4, TSLP, TNS4, TLR7, EPHB4, NOG, PORCN, CDH2, FOXA1, APOC3, COL4A3, FRAT1, PLCB1, CSPG4, PLCD1, CTSG, CDKN2A, TNFSF9, FGF18, TNFSF13B, MAP2K6, FOXP3, NCAPH, FZD9, BNIP3, ERCC2, CXCL12, PHKG1, TERT, HLA-DPA1, CRHR1, REM2, PARD6A, MTTP, H2BC11, CEBPE, TNFRSF19, SFRP5, F3, SNAP25, GAP43, ADRA2A, HLA-DOA, PGR, NOS1, HOXC4, GRIN2B, SMO, MAP6, CAMK4, CDKN2B, CTNNA2, GPX4, HOXA13, CTAG2, JAK3, LCN2, CSF3, PLA2G5, NR4A1, TLE1, IFI27, CYP2J2, TRH, FOS, OAS1, CYP2E1, TUBB2B, CLDN2, GRIA2, NEFM, GATA4, WNT10B, PDE1C, EDNRB, BMP2, CACNA1A, TFAP2A, OCLN, LEP, ACTG2, AURKA, TNFRSF11B, FURIN, LTF, SOX17, MUC5B, PTGIR, RASGRF2, SOD2, AXL, LCK, PENK, MSX1, SELE, CCL22, DNM3, HLA-F, CXCR4
Column: mmc2.xlsx-Supplementary_Table_4-Unnamed_4
Caption: Supplementary Tables

Paper: PMC8527923
